Paper: PMC8443775
Gene lists read by software from the paper's tables and supplementary files (Rummagene). Names were converted to human gene symbols, whatever the organism studied; row order is not kept.

Column: fphar-12-695035.nxml--Gene_Symbol
Caption: synthesised by TsingKe Biotech based on the mRNA sequences obtained from the NCBI database (**Table 2**)  mRNA primer sequencesTNF-αTGF-β1IL-10TIMP-1GCLCGCLMBCL2BAXACTB
Genes (7): ACTB, BAX, BCL2, GCLC, GCLM, IL10, TIMP1
